Source: Rummagene, which extracts columns of genes from supplementary tables. Genes are given as human symbols even where the study used another organism, and not in the table's order.

Genes (1720): A1BG, A1CF, ABCB1, ABCG2, ABI1, ABI2, ABL1, ABL2, ABRAXAS1, ABTB1, ACACA, ACBD4, ACKR3, ACSL3, ACSL5, ACSL6, ACTB, ACTN4, ACVR1, ACVR2A, ADAM17, ADAP1, ADHFE1, AEN, AFDN, AFF1, AFF3, AFF4, AFP, AGAP2, AGR2, AHRR, AIFM2, AIM2, AIP, AKAP9, AKIP1, AKT1, AKT2, AKT3, ALB, ALDH2, ALK, ALKBH2, ALKBH3, ALPK1, AMER1, ANAPC10, ANK1, ANO1, ANXA5, APC, APC2, APEH, APEX1, APEX2, APLF, APOBEC3B, APTX, AR, ARAF, ARHGAP26, ARHGAP5, ARHGEF10, ARHGEF10L, ARHGEF12, ARID1A, ARID1B, ARID2, ARL6IP5, ARNT, ASF1A, ASPSCR1, ASXL1, ASXL2, ATAD2, ATF1, ATF5, ATF7, ATIC, ATM, ATP1A1, ATP2B3, ATR, ATRIP, ATRX, ATXN3, AURKA, AURKB, AXIN1, AXIN2, AXL, B2M, BACH2, BAD, BAG3, BAK1, BANP, BAP1, BARD1, BATF, BATF2, BATF3, BAX, BAZ1A, BBS9, BCAR1, BCAS3, BCAS4, BCCIP, BCL10, BCL11A, BCL11B, BCL2, BCL2L1, BCL2L12, BCL3, BCL6, BCL6B, BCL7A, BCL9, BCL9L, BCLAF1, BCOR, BCORL1, BCR, BECN1, BHLHE40, BIK, BIN1, BIRC3, BIRC6, BLCAP, BLK, BLM, BLNK, BMI1, BMP5, BMPR1A, BMX, BRAF, BRCA1, BRCA2, BRCC3, BRD1, BRD3, BRD4, BRD7, BRD8, BRIP1, BRMS1, BTC, BTG1, BTG2, BTG3, BTK, BTRC, BUB1B, C1QBP, C6orf58, CACNA1D, CADM1, CADM3, CADM4, CALCA, CALR, CAMTA1, CANT1, CARD11, CARS1, CASC3, CASP2, CASP3, CASP6, CASP8, CASP9, CASR, CAV1, CBFA2T3, CBFB, CBL, CBLB, CBLC, CBLL2, CBX8, CCAR2, CCDC6, CCL2, CCN1, CCN4, CCNB1, CCNB1IP1, CCNC, CCND1, CCND2, CCND3, CCNE1, CCNE2, CCNG1, CCNG2, CCNH, CCNL1, CCNT2, CCR4, CCR7, CD19, CD209, CD247, CD274, CD28, CD34, CD38, CD40LG, CD44, CD5, CD74, CD79A, CD79B, CDC23, CDC37, CDC42, CDC73, CDCP1, CDH1, CDH10, CDH11, CDH17, CDH2, CDK1, CDK10, CDK12, CDK2, CDK20, CDK4, CDK6, CDK7, CDK9, CDKL1, CDKL2, CDKN1A, CDKN1B, CDKN1C, CDKN2A, CDKN2C, CDKN3, CDON, CDT1, CDX2, CEACAM5, CEBPA, CEBPG, CENPK, CENPU, CENPW, CEP43, CEP57, CEP89, CETN2, CHAF1A, CHAF1B, CHCHD7, CHD1L, CHD2, CHD4, CHD5, CHDH, CHEK1, CHEK2, CHFR, CHGA, CHIC2, CHST11, CIB1, CIC, CIITA, CIP2A, CKAP2, CLIP1, CLK2, CLOCK, CLP1, CLSPN, CLTC, CLTCL1, CMC4, CNBD1, CNBP, CNOT3, CNTNAP2, CNTRL, COL1A1, COL2A1, COL3A1, COP1, COPS5, COPS6, COX6C, CPEB3, CPEB4, CPNE1, CPNE3, CRADD, CREB1, CREB3L1, CREB3L2, CREB5, CREBBP, CREG1, CRK, CRKL, CRLF2, CRNKL1, CRTC1, CRTC3, CRY1, CSDE1, CSF1R, CSF2, CSF2RB, CSF3, CSF3R, CSK, CSMD3, CSN3, CSPP1, CTBP1, CTCF, CTLA4, CTNNA1, CTNNA2, CTNNB1, CTNND1, CTNND2, CUL1, CUL2, CUL3, CUL4A, CUL4B, CUL5, CUL7, CUX1, CUZD1, CXCL12, CXCL8, CXCR4, CXXC5, CYCS, CYLD, CYP19A1, CYP1A1, CYP2C8, CYSLTR2, CYTH3, DAB2, DACH1, DACT1, DAPK2, DAPK3, DAXX, DCAF1, DCAF12L2, DCC, DCLRE1A, DCLRE1B, DCLRE1C, DCTN1, DCUN1D1, DCUN1D3, DDB1, DDB2, DDIT3, DDIT4, DDR1, DDR2, DDX10, DDX17, DDX3X, DDX41, DDX42, DDX5, DDX6, DEDD, DEDD2, DEFA1, DEK, DENND2B, DENR, DFFB, DGAT2, DGCR8, DICER1, DIS3L2, DKC1, DKK1, DKK2, DKK3, DKK4, DLEC1, DLG1, DLG3, DMAP1, DMBT1, DMC1, DMTF1, DNAJB1, DNM2, DNMT3A, DNTT, DOCK4, DOCK8, DPH1, DPM3, DROSHA, DUT, E2F1, E2F2, E2F3, E2F6, E2F7, E2F8, E4F1, EBF1, ECT2, ECT2L, EED, EFNA1, EFNA3, EFNA4, EFNB3, EFS, EGF, EGFR, EGLN1, EGLN2, EGR3, EHBP1, EHF, EI24, EIF1AX, EIF3E, EIF4A2, ELANE, ELF3, ELF4, ELF5, ELK1, ELK4, ELL, ELN, ELOC, EME1, EME2, EML4, EMP2, ENDOV, ENG, ENO2, EP300, EPAS1, EPC1, EPCAM, EPHA2, EPHA3, EPHA4, EPHA5, EPHA7, EPHA8, EPHB2, EPHB3, EPHB6, EPN1, EPS15, EPS8, ERBB2, ERBB3, ERBB4, ERC1, ERCC1, ERCC2, ERCC3, ERCC4, ERCC5, ERCC6, ERCC6L, ERCC8, EREG, ERF, ERG, ESCO2, ESR1, ESR2, ESS2, ESX1, ETNK1, ETNK2, ETS1, ETS2, ETV1, ETV3, ETV4, ETV5, ETV6, ETV7, EVI2A, EVI2B, EVI5, EWSR1, EXO1, EXT1, EXT2, EYA2, EZH2, EZR, FAAP100, FAAP20, FAAP24, FABP7, FADD, FAM131B, FAM135B, FAM3C, FAM47C, FAN1, FANCA, FANCB, FANCC, FANCD2, FANCE, FANCF, FANCG, FANCI, FANCL, FANCM, FAS, FASLG, FAT1, FAT3, FAT4, FBLN1, FBLN2, FBXL2, FBXO11, FBXO5, FBXO7, FBXW11, FBXW7, FCGR2B, FCRL4, FEM1B, FEN1, FER, FES, FEV, FGF1, FGF10, FGF2, FGF22, FGF3, FGF4, FGF5, FGF6, FGF7, FGF8, FGFR1, FGFR2, FGFR3, FGFR4, FGR, FH, FHIT, FHL2, FIP1L1, FKBP9, FLCN, FLI1, FLNA, FLOT1, FLT1, FLT3, FLT3LG, FLT4, FNBP1, FNIP1, FNIP2, FOLH1, FOS, FOSL1, FOSL2, FOXA1, FOXD1, FOXE1, FOXL2, FOXO1, FOXO3, FOXO4, FOXP1, FOXR1, FRAT1, FRK, FRMD3, FSCN1, FSTL3, FUBP1, FURIN, FUS, FYN, FYRD1, FZD1, FZR1, G3BP1, GADD45A, GALNT12, GAS7, GATA1, GATA2, GATA3, GCNT3, GEN1, GFI1, GFI1B, GGA1, GIPC1, GIT1, GLI1, GLI2, GML, GMPS, GNA11, GNAQ, GNAS, GNL3L, GOLGA5, GOLT1B, GOPC, GP5, GPAT3, GPC3, GPC5, GPHN, GPKOW, GPR68, GPRC5A, GPS2, GRAP, GRB10, GRB2, GRB7, GREM1, GRHL2, GRIN2A, GRINA, GRM3, GRWD1, GSDMA, GSDME, GSTM1, GSTP1, GTF2H1, GTF2H2, GTF2H3, GTF2H4, GTF2H5, H2AX, H3-3A, H3-3B, H3C2, H4C9, HABP2, HBA1, HCK, HDAC1, HDAC2, HELQ, HEMK1, HERC1, HERPUD1, HEXB, HEY1, HGF, HIC1, HIC2, HIF1A, HIF3A, HIP1, HIPK2, HLA-A, HLF, HLTF, HMGA1, HMGA2, HMGB1, HMGB2, HNF1A, HNF1B, HNRNPA2B1, HOOK3, HOXA11, HOXA13, HOXA9, HOXB13, HOXC11, HOXC13, HOXD11, HOXD13, HPGDS, HRAS, HSP90AA1, HSP90AB1, HTATIP2, HUS1, HYAL1, HYAL3, ID1, ID3, IDH1, IDH2, IER2, IFFO1, IFNA1, IFNG, IFRD2, IGF1, IGF1R, IGF2, IGF2BP2, IGH, IGK, IGL, IKBKB, IKBKG, IKZF1, IL10, IL15, IL18, IL1B, IL2, IL21R, IL24, IL4R, IL6, IL6ST, IL7R, ILK, ILKAP, ING1, ING2, ING3, ING4, INPPL1, INSL3, INSM1, INSR, IRAG1, IRF1, IRF3, IRF4, IRF7, IRS1, IRS4, IST1, ISX, ITCH, ITGAV, ITK, ITPA, IVNS1ABP, IWS1, JAK1, JAK2, JAK3, JAZF1, JTB, JUN, JUND, KANK1, KAT2A, KAT2B, KAT5, KAT6A, KAT6B, KAT7, KCNA1, KCNJ5, KCTD6, KDM1A, KDM3B, KDM5A, KDM5C, KDM6A, KDR, KDSR, KEAP1, KIAA1549, KIF1B, KIF22, KIF5B, KISS1, KIT, KLF4, KLF5, KLF6, KLK10, KLK2, KLK3, KMT2A, KMT2B, KMT2C, KMT2D, KMT2E, KMT5A, KNL1, KNSTRN, KRAS, KRIT1, KRT19, KRT7, KTN1, LACTB, LARP4B, LASP1, LATS1, LATS2, LCK, LCMT2, LCN2, LCP1, LDB1, LEF1, LEPROTL1, LGI1, LGR6, LHFPL6, LHX2, LHX4, LIFR, LIG1, LIG3, LIG4, LIMA1, LIMD1, LIMK1, LIN7A, LIN9, LITAF, LMF1, LMNA, LMO1, LMO2, LPP, LRIG3, LRP12, LRP1B, LRRN2, LSM14A, LSM7, LTK, LUZP4, LYL1, LYN, LZTR1, LZTS1, LZTS2, MAD2L2, MADD, MAEA, MAF, MAFA, MAFB, MAFF, MAFG, MAFK, MAGI1, MAGI3, MAK, MALT1, MAML2, MANF, MAP2K1, MAP2K2, MAP2K4, MAP2K7, MAP3K1, MAP3K13, MAPK1, MAPK3, MAPK8, MAPK8IP1, MAPK8IP2, MAS1, MATK, MATR3, MAVS, MAX, MB21D2, MBD4, MBP, MC1R, MCF2, MCF2L, MCL1, MCM4, MCTS1, MDC1, MDGA1, MDM2, MDM4, MECOM, MED1, MED10, MED12, MED28, MELK, MEN1, MERTK, MET, MGMT, MGP, MIB2, MIEN1, MINK1, MITF, MKRN2, MLF1, MLH1, MLH3, MLLT1, MLLT10, MLLT11, MLLT3, MLLT6, MLX, MME, MMP1, MMP14, MMP2, MMP9, MMRN2, MMS19, MN1, MNAT1, MNX1, MOB1A, MOS, MOV10, MPG, MPL, MPLKIP, MPP3, MRE11, MRGBP, MRTFA, MRTFB, MSH2, MSH3, MSH4, MSH5, MSH6, MSI2, MSMB, MSN, MST1R, MT-CO1, MTA1, MTA2, MTA3, MTCP1, MTOR, MTSS1, MTUS1, MUC1, MUC16, MUC4, MUL1, MUS81, MUTYH, MXI1, MXRA5, MYB, MYC, MYCL, MYCN, MYD88, MYEOV, MYH11, MYH9, MYO5A, MYOD1, N4BP2, NAA15, NAB2, NABP2, NACA, NACC2, NAV2, NBAS, NBEA, NBL1, NBN, NBPF3, NCAM1, NCKIPSD, NCOA1, NCOA2, NCOA4, NCOR1, NCOR2, NDC80, NDE1, NDEL1, NDRG1, NDRG2, NEDD4, NEDD8, NEDD9, NEIL1, NEIL2, NEIL3, NEK2, NEK3, NEK4, NEMF, NENF, NEO1, NF1, NF2, NFAT5, NFATC2, NFE2L2, NFIB, NFKB1, NFKB2, NFKBIB, NFKBIE, NGF, NHEJ1, NIN, NINL, NKX2-1, NKX3-1, NME1, NME2, NMI, NOL11, NOL7, NONO, NOP53, NOTCH1, NOTCH2, NPAT, NPM1, NPRL2, NR3C1, NR4A3, NRAS, NRG1, NSA2, NSD1, NSD2, NSD3, NT5C2, NTHL1, NTRK1, NTRK3, NUAK1, NUDT1, NUMA1, NUP214, NUP98, NUTM1, NUTM2A, NUTM2B, OBSCN, OGG1, OLIG2, OMD, OPCML, P2RY8, P3H1, PA2G4, PABPC1, PAF1, PAFAH1B2, PAK1, PAK4, PAK5, PALB2, PALLD, PANO1, PARK7, PARN, PARP1, PARP2, PARP3, PARP4, PATZ1, PAWR, PAX3, PAX5, PAX7, PAX8, PBRM1, PBX1, PBX2, PBX3, PCBP1, PCLAF, PCM1, PCNA, PCSK7, PDCD1LG2, PDCD4, PDE4DIP, PDGFB, PDGFC, PDGFD, PDGFRA, PDGFRB, PDPN, PDRG1, PDZD4, PEA15, PEG10, PER1, PERP, PGF, PGM1, PGR, PHB1, PHF23, PHF6, PHOX2B, PIAS1, PIAS2, PIAS4, PICALM, PID1, PIDD1, PIERCE2, PIGU, PIK3CA, PIK3CB, PIK3R1, PIK3R2, PIM1, PIM2, PIM3, PIN1, PINK1, PINX1, PIR, PLAG1, PLCE1, PLCG1, PLK1, PLK2, PLK3, PLPP5, PML, PMS1, PMS2, PNKP, POLA1, POLB, POLD1, POLD2, POLD3, POLD4, POLE, POLE2, POLE3, POLE4, POLG, POLH, POLI, POLK, POLL, POLM, POLN, POLQ, POLR2A, POT1, POU2AF1, POU5F1, PPARG, PPFIBP1, PPIE, PPM1D, PPP1CA, PPP1R13L, PPP2R1A, PPP6C, PRAM1, PRC1, PRCC, PRDM1, PRDM16, PRDM2, PRDM5, PRDX6, PREX2, PRF1, PRKACA, PRKAR1A, PRKCB, PRKDC, PRKN, PRKX, PROM1, PRPF19, PRPF40B, PRR14, PRR5, PRRX1, PSCA, PSIP1, PSMD6, PTCH1, PTCH2, PTEN, PTGS2, PTK2, PTK6, PTK7, PTOV1, PTPN11, PTPN13, PTPN6, PTPRB, PTPRC, PTPRD, PTPRE, PTPRH, PTPRJ, PTPRK, PTPRN, PTPRO, PTPRT, PTPRU, PTTG1, PTTG2, PUM1, PUM2, PWWP2A, PXMP4, PYHIN1, QKI, RAB11B, RAB26, RAB34, RAB5A, RAB7A, RAB8A, RABEP1, RAC1, RACK1, RAD1, RAD17, RAD18, RAD21, RAD23A, RAD23B, RAD50, RAD51, RAD51B, RAD51C, RAD51D, RAD52, RAD54B, RAD54L, RAD9A, RAF1, RALGDS, RANBP2, RAP1A, RAP1GDS1, RAP2A, RAP2B, RARA, RARB, RASA1, RB1, RBBP8, RBL1, RBL2, RBM10, RBM14, RBM15, RBM5, RBM6, RBMS1, RBMX, RBX1, RDM1, RECK, RECQL, RECQL4, RECQL5, REL, REPS2, RET, RETN, REV1, REV3L, RFC1, RFC2, RFC3, RFC4, RFC5, RFWD3, RGCC, RGPD3, RGS7, RHBDF2, RHNO1, RHOA, RHOB, RHOG, RHOH, RIF1, RINT1, RIOX1, RIOX2, RIPK1, RIT2, RLF, RMI1, RMI2, RNF11, RNF168, RNF213, RNF34, RNF4, RNF43, RNF6, RNF8, ROBO1, ROBO2, ROR1, RORA, ROS1, RPA1, RPA2, RPA3, RPA4, RPL10, RPL22, RPL5, RPN1, RRAS2, RRM2B, RRP1B, RSPO2, RSPO3, RTEL1, RTKN, RTN4, RUFY3, RUNX1, RUNX1T1, RUNX2, RUNX3, RXFP2, RYK, S100A7, SALL4, SASH1, SAV1, SBDS, SCRIB, SDC1, SDC4, SDHA, SDHAF2, SDHB, SDHC, SDHD, SENP1, SENP6, SEPTIN5, SEPTIN6, SEPTIN9, SESN1, SESN2, SET, SETBP1, SETD1B, SETD2, SETMAR, SF3B1, SFPQ, SFRP4, SGK1, SH2B1, SH2B2, SH2B3, SH3GL1, SHB, SHC1, SHC2, SHC3, SHPRH, SHTN1, SIAH1, SIK1, SIK3, SIRPA, SIVA1, SIX1, SIX2, SKI, SKIL, SLA2, SLC12A7, SLC34A2, SLC45A3, SLX1A, SLX1B, SLX4, SMAD2, SMAD3, SMAD4, SMAD5, SMAD6, SMAD7, SMAGP, SMARCA4, SMARCB1, SMARCD1, SMARCE1, SMC1A, SMC3, SMC5, SMO, SMUG1, SNAI1, SNAI2, SND1, SNIP1, SNTB1, SNW1, SNX29, SOCS1, SOX2, SOX21, SP1, SP100, SPAG1, SPAG9, SPECC1, SPEN, SPI1, SPO11, SPOP, SPRTN, SRC, SRGAP3, SRSF1, SRSF2, SRSF3, SRY, SS18, SS18L1, SSPN, SSX1, SSX2, SSX4, ST14, ST18, ST7, ST7L, STAG1, STAG2, STAP2, STAT3, STAT5B, STAT6, STIL, STK11, STK25, STK26, STK3, STK38, STK39, STK4, STRN, STYK1, SUFU, SUMO1, SUSD2, SUSD3, SUSD6, SUZ12, SYCP3, SYK, SYP, SZRD1, TACC1, TACC2, TACC3, TAF12, TAF15, TAF4, TAL1, TAL2, TAOK1, TAOK2, TAOK3, TBK1, TBL1XR1, TBP, TBX3, TCEA1, TCF12, TCF3, TCF7L2, TCHP, TCL1A, TCL1B, TCTA, TDG, TDP1, TDP2, TEC, TEF, TEK, TENT5C, TERT, TES, TET1, TET2, TEX10, TFDP1, TFDP2, TFDP3, TFE3, TFEB, TFG, TFPT, TFRC, TG, TGFA, TGFB1, TGFBR2, THADA, THAP1, THEM4, THOC1, THRAP3, TIAM1, TIFA, TINF2, TIPRL, TLK1, TLK2, TLX1, TLX3, TMED4, TMED8, TMEM127, TMF1, TMPRSS2, TNC, TNF, TNFAIP3, TNFRSF10B, TNFRSF14, TNFRSF17, TNFRSF8, TNIP2, TNIP3, TNK1, TNK2, TOB1, TOB2, TOP1, TOP3A, TOPBP1, TP53, TP53BP1, TP53BP2, TP63, TP73, TPD52, TPD52L1, TPGS2, TPM3, TPM4, TPO, TPR, TRA, TRADD, TRAF1, TRAF3, TRAF5, TRAF6, TRAF7, TRB, TRD, TREX1, TREX2, TRIB3, TRIM24, TRIM27, TRIM33, TRIM8, TRIP11, TRIT1, TRRAP, TSC1, TSC2, TSHR, TTC23, TTK, TUSC1, TUSC2, TXK, TXNIP, TYK2, TYRO3, U2AF1, UBB, UBC, UBD, UBE2A, UBE2B, UBE2I, UBE2N, UBE2T, UBE2V1, UBE2V2, UBE4B, UBR5, UCHL1, UFL1, UHRF1, UHRF2, UNG, USE1, USP1, USP44, USP6, USP8, UVSSA, VAV1, VAV2, VAV3, VBP1, VEGFA, VEGFC, VHL, VMP1, VOPP1, VRK1, VTI1A, VWA2, WAS, WBP1, WDCP, WDR11, WDR45, WDR45B, WDR48, WDR77, WFDC2, WIF1, WIPI1, WIPI2, WNK1, WNK2, WNK3, WNK4, WNT1, WNT2B, WNT3, WNT4, WNT5A, WNT6, WRN, WT1, WWOX, WWP1, WWTR1, XAB2, XAF1, XBP1, XIAP, XPA, XPC, XPO1, XRCC1, XRCC2, XRCC3, XRCC4, XRCC5, XRCC6, XRN1, YAF2, YAP1, YWHAE, ZBTB16, ZBTB4, ZBTB48, ZCCHC8, ZEB1, ZFHX3, ZFYVE19, ZGPAT, ZMAT3, ZMYM2, ZMYM3, ZNF331, ZNF384, ZNF429, ZNF479, ZNF521, ZNRF3, ZRSR2, ZW10, ZWINT, ZZEF1
Column: HUMU-42-290-s006.xlsx-Table_S1_-_List_genes-Supplementary_Table_1_-_Cancer_gene_reference_lists
Caption: Supporting information  Click here for additional data file

Genes (89): A1CF, ABCB1, ABCG2, ACACA, AIM2, ATM, BCL2L1, BIRC6, CCNG1, CDK20, CHD1L, CHEK2, COL2A1, CSMD3, DMBT1, EED, EGFR, ENO2, EP300, ERCC6, ERCC8, ESCO2, EXO1, EYA2, FAN1, FANCA, FANCE, FEN1, FLCN, FLNA, FOXD1, GPHN, ID3, JAK2, KIT, KRT19, LASP1, LEPROTL1, LIFR, LRP12, MAFG, MED28, MELK, MME, MRE11, MSH2, MSH6, MYO5A, NBPF3, NCAM1, NEK3, NEMF, NFKB2, NOTCH2, PAK4, PAX7, PCSK7, PDGFB, PLCG1, PMS1, POLQ, PTPRK, PUM1, RAD54L, RALGDS, RECQL, RFC1, RPN1, SAV1, SMAD7, SP100, TACC3, TDG, TERT, TES, TFRC, TG, TLX3, TNC, TPM4, TSC2, TSHR, TYRO3, UFL1, UNG, VTI1A, WDR11, WIF1, WWOX
Column: HUMU-42-290-s006.xlsx-Table_S4_-_VUS_identified-Gene
Caption: Supporting information  Click here for additional data file

Paper: PMC7898723
